Paper: PMC12566612
Source: Rummagene, which extracts columns of genes from supplementary tables. Genes are given as human symbols even where the study used another organism, and not in the table's order.

Column: pharmaceutics-17-01348.nxml-Table_2-Target
Genes (7): GRB2, MAP2K7, PEBP1, PTPN11, SPRED1, SPRED2, ZHX2
